Paper: PMC9338531 (part 2 of 6)
Source: Rummagene, which extracts columns of genes from supplementary tables. Genes are given as human symbols even where the study used another organism, and not in the table's order.

Column: 13046_2022_2445_MOESM18_ESM.xlsx-AASE_A549_KO-geneSymbol
Caption: To examine the role of ADAR, we identified AASE in **11**  Additional file 18: Table S11. AASE analysis of ADAR knockdown/knockout/overexpression cancer cell lines
Genes (164): AAR2, ABCC2, ABHD11, ACD, ACY1, ADISSP, AGRN, AKIP1, AKNA, ANAPC10, ARFGEF1, ARPP19, ASPH, ATXN2L, AXIN2, BCAS3, BCS1L, BID, C21orf58, CAP1, CAPN12, CCDC90B, CDC14B, CDK7, CEP131, CEP295, CHTF18, CIAPIN1, CLK4, COMTD1, COX18, CPLANE2, CPNE7, CRAMP1, CYP24A1, DAG1, DCLRE1C, DDC, DENND4C, DMAC2L, DMKN, EDRF1, EEF1B2, EIF2AK4, EIF4A1, ENDOV, EPS8L1, EXO1, FAM111A, FAM168B, FANCA, FASTKD4, FBF1, FIGNL1, FOSL2, FRYL, GINS1, GMPR2, GOLGA1, GOLGB1, GON4L, GOSR2, GUK1, GUSB, HSD17B14, HSF4, IDH3B, IL11RA, IL32, INPP5B, IQCK, ISYNA1, KIAA0232, KLHDC10, KMT2C, LIPE, LRRC23, MARF1, MATN2, MBNL2, METTL26, MFSD8, MIIP, MRPL24, MRPL55, MRRF, MTERF4, MYCBP2, MYO9B, NAGLU, NAV2, NBPF11, NDST1, NDUFA8, NEURL4, NHSL1, NOSIP, NR2C2AP, NTAN1, NUDT1, OPTN, PACSIN3, PBX3, PDZK1IP1, PHC3, PHTF1, PIP5K1C, PLEKHA6, POM121, PRIMPOL, PRPF39, PTCD3, PTMA, PTPN18, RANBP10, RAP1A, RAPGEF2, RIN2, RNF157, ROGDI, RPL6, SCMH1, SCML1, SDR39U1, SEC16A, SFI1, SHANK2, SIRT6, SLC25A36, SLC30A6, SLC35A3, SMARCAD1, SMARCB1, STOX2, TATDN3, TENM2, THNSL1, TIRAP, TMEM258, TNRC6C, TNS4, TOP6BL, TOR2A, TRPM7, TSC2, TSPAN31, TUBGCP5, TYMP, UBE2C, VPS29, WDR19, WDR4, YBX3, ZBTB38, ZMYM3, ZMYND8, ZNF140, ZNF207, ZNF232, ZNF317, ZNF43, ZNF614, ZNF791, ZSWIM7

Column: 13046_2022_2445_MOESM18_ESM.xlsx-AASE_AGSMKN_KD-GeneID; 13046_2022_2445_MOESM18_ESM.xlsx-AASE_AGSMKN_KD-geneSymbol
Caption: To examine the role of ADAR, we identified AASE in **11**  Additional file 18: Table S11. AASE analysis of ADAR knockdown/knockout/overexpression cancer cell lines
Genes (43): ANKRD11, ARRDC1, ATXN3, C1orf52, COQ8B, CREB1, CUL7, DDX41, DGCR8, DHRS1, DMPK, DNAAF2, EPB41, GALNT6, GPANK1, IMMT, IQCB1, JMJD8, LYPLA1, METTL17, NCOR1, NR2C1, NUBP1, NUP54, NUP85, PML, PUM1, RBBP8, SEC16A, SIRT7, SLTM, SNX4, SPIN1, STIL, TAF1, TBC1D9B, TMEM230, TOMM40L, TPRA1, VHL, XPNPEP1, ZDHHC20, ZNF426

Column: 13046_2022_2445_MOESM18_ESM.xlsx-AASE_Cal62_KD-GeneID
Caption: To examine the role of ADAR, we identified AASE in **11**  Additional file 18: Table S11. AASE analysis of ADAR knockdown/knockout/overexpression cancer cell lines
Genes (828): AAK1, AAMP, AAR2, ABCA7, ABCC4, ABCD4, ABI1, ACAD10, ACD, ACP1, ACSL4, ACTN1, ACTN4, ACYP1, ADD1, ADGRB1, ADRM1, AGAP3, AGBL5, AGK, AGPAT1, AKTIP, ALPK3, AMFR, ANAPC5, ANAPC7, ANKRD10, ANKRD11, ANKRD36, ANKRD36C, ANKRD50, ANXA11, ANXA2, ANXA3, AP1G1, AP1S2, AP2M1, AP3B1, APH1A, APLP2, ARF1, ARFGAP1, ARHGAP22, ARHGAP32, ARHGDIA, ARHGEF1, ARHGEF11, ARHGEF12, ARID1B, ARIH2, ARL13B, ASAP2, ASPH, ATF4, ATF7IP2, ATM, ATMIN, ATOX1, ATP11A, ATP13A3, ATP2C1, ATP7B, ATXN2L, AUP1, AURKB, AZIN1, B3GLCT, BANP, BAP1, BBX, BCAP31, BCAR1, BCAS3, BCL2L11, BDP1, BECN1, BIN1, BIRC6, BKGD, BLCAP, BMAL2, BMP2K, BRD1, BRF1, BZW1, C8orf88, CAAP1, CALM1, CALM3, CAMLG, CAPRIN2, CARD8, CCDC126, CCDC142, CCDC159, CCDC163, CCDC24, CCDC43, CCDC66, CCDC88A, CCP110, CCT2, CD320, CD46, CD59, CDC25B, CDC27, CDC37, CDK10, CDK2, CDPF1, CEBPZOS, CENATAC, CENPT, CEP112, CEP164, CEP170B, CEP290, CEP57L1, CERS5, CFAP20DC, CHD2, CHD3, CHD4, CHID1, CIB1, CIRBP, CKAP5, CLDND1, CLINT1, CLIP2, CLK4, CLN3, CLSTN1, CLTA, CMC2, CMC4, CMSS1, CMTM7, CNN2, CNOT3, COQ3, COX5A, COX7B, CPPED1, CPSF1, CREB3, CREBBP, CSAD, CSE1L, CSNK1A1, CSNK1D, CSNK1G3, CSNK2B, CTNNA1, CTNNAL1, CTNND1, CTSZ, CTTN, CUEDC1, CXorf38, CYB5R5, CYC1, CYP2R1, CYRIB, DAXX, DCAF15, DCAF17, DCAF5, DCLK2, DCP2, DCXR, DDAH2, DDX1, DDX27, DDX39A, DDX3X, DDX41, DDX55, DEK, DELE1, DENND1B, DENND3, DENND5A, DERL2, DERL3, DET1, DGKA, DGKH, DHCR7, DHPS, DHRSX, DMTF1, DNA2, DNHD1, DNM1, DNM1L, DNM2, DOCK3, DPCD, DPF1, DPH7, DPM1, DPY19L4, DPY30, DST, DTNB, DUS3L, DUSP12, DXO, DYNLRB1, DYSF, DZIP3, ECPAS, ECT2, EEF2, EGFL7, EHMT2, EI24, EIF3A, EIF3CL, EIF3G, EIF4A2, EIF4G3, ELF4, ELFN2, ELL2, ELOC, ELOVL6, EML2, EML4, EMSY, ENAH, ENO1, ENTPD6, ENTREP3, EPB41L1, EPB41L5, ERBIN, ERC1, ERGIC3, ERRFI1, ETV4, EWSR1, EXOG, FAHD2A, FAM219B, FAM3A, FANCG, FBF1, FBLIM1, FBRS, FBXL5, FCHSD2, FERMT1, FHIP1A, FHOD3, FKTN, FLNA, FLNB, FLOT1, FN1, FNBP1, FNBP1L, FNDC3B, FNIP2, FOXM1, FOXN2, FOXRED1, FRMD6, FSTL1, FUCA2, FUZ, FZD3, FZD6, G6PC3, GAK, GANAB, GAR1, GAS6, GBA2, GBF1, GCH1, GFM2, GFPT1, GGCX, GIPC1, GIT1, GKAP1, GLIS3, GNL1, GNL2, GOLGA3, GOLGA4, GOLIM4, GOLM2, GOPC, GPAA1, GPAT4, GPATCH4, GPHRB, GPS2, GRIPAP1, GSS, GTF2H2C, GTF2I, GTF3A, GTF3C1, GUCD1, HARS2, HECTD4, HES4, HIPK3, HMGA1, HMGN3, HNRNPA2B1, HNRNPA3, HNRNPC, HNRNPDL, HNRNPH1, HNRNPH3, HNRNPM, HNRNPU, HP1BP3, HPS4, HSD3B7, HSP90AB1, HSPA4, HSPA8, HSPD1, HTD2, HUWE1, HYKK, IFI27L1, IFT54, IKBKE, IL11RA, IL17RC, IMP4, INO80, INPP5K, INTS4, IQGAP3, IRAK1, ISOC2, ISYNA1, ITCH, ITGA3, ITGAE, ITGB1, IVNS1ABP, JOSD2, KANK1, KCNAB3, KCTD20, KIF18B, KIF9, KITLG, KLC1, KLHL12, KMT5C, KRAS, KRT8, L3MBTL1, LAMB1, LBR, LCLAT1, LEF1, LPIN3, LPP, LRCH3, LRRK1, LSM14B, LSM8, LTBR, LUC7L2, LYRM7, MACROH2A1, MAD1L1, MAGI1, MAIP1, MAP4K4, MAPK3, MARCHF7, MARK3, MAST2, MASTL, MAT1A, MBD1, MBOAT7, MCM7, MEAK7, MEIOC, MELK, MEN1, MET, MFF, MGME1, MICAL2, MICAL3, MIS18BP1, MKRN1, MLLT10, MOCOS, MOCS1, MOSMO, MPDU1, MPDZ, MPHOSPH9, MPPE1, MPRIP, MPZL1, MRPL22, MRPL23, MRPL33, MRPL43, MRPL55, MRPS18C, MSRB3, MTA1, MTERF4, MTG2, MTHFD2, MTHFSD, MTMR1, MTPN, MTRF1, MXRA7, MYADM, MYCBP2, MYL9, MYO18A, MYO5A, MZT2A, NAA40, NAB1, NARF, NAT10, NCAPD3, NCAPG2, NCOA6, NCOR2, NDST1, NDUFA13, NDUFB10, NDUFB3, NDUFS1, NDUFS6, NEK3, NEMF, NFIA, NFIB, NFIC, NFYB, NINL, NIPA2, NISCH, NIT1, NME4, NME6, NOL8, NOP16, NOP56, NPDC1, NPEPPS, NPL, NPLOC4, NSD1, NSFL1C, NSMCE2, NSMF, NUDT22, NUMA1, NUP205, NUP58, NUP85, OAZ1, OCRL, OGDH, OGT, OPA1, OSBPL8, OSER1, PABIR2, PAM, PAN2, PAQR3, PARP14, PARP6, PARP8, PASK, PCBP2, PCID2, PCNP, PCNX4, PDCD5, PDLIM7, PDP2, PDXK, PEA15, PER3, PHACTR4, PHF1, PHF14, PHF2, PHF21A, PHKG2, PI4KB, PICALM, PIEZO1, PIGF, PITPNM2, PITRM1, PLAG1, PLD1, PLEC, PLEK2, PLEKHA1, PLEKHA4, PLEKHG3, PLOD3, PMPCB, PNPLA2, PNPO, POLD3, POLG, POLL, POLM, POLR2A, POLR3G, PPA2, PPCDC, PPFIA1, PPHLN1, PPP1R12A, PPP1R7, PPP6R2, PPRC1, PRC1, PRDM11, PRDM2, PRDX1, PRELID2, PRKCSH, PRKD3, PRKDC, PROSER2, PRPF38B, PSIP1, PSMB7, PSMC3, PSMC6, PSMD11, PTBP2, PTGES3L-AARSD1, PTPN9, PTPRA, PUF60, PXDN, PXN, PYCR2, RAB27A, RABAC1, RACK1, RAD17, RAD54L2, RAD9A, RAI14, RALY, RANBP1, RANBP3, RAP1B, RAPGEF2, RAPGEF6, RASA2, RBFOX2, RBIS, RBM48, RBMS2, RDM1, RER1, REXO5, RGL1, RGL2, RHPN1, RILPL1, RIPOR1, RNF138, RNF185, RNF212, RNH1, RO60, RPL13, RPL23, RPL26L1, RPL30, RPL35A, RPL7A, RPP14, RPP21, RPS15, RPS24, RPS6KA4, RPS6KB1, RPUSD1, RREB1, RSPRY1, RSRC2, RSRP1, RTEL1, RTF2, RUSC1, RUSF1, RWDD1, SAE1, SAMD4A, SAR1A, SAT1, SBNO1, SCAP, SCHIP1, SCRIB, SEC22C, SEC31A, SEC62, SELENOF, SENP3, SEPTIN2, SEPTIN7, SERPINB1, SETD9, SFI1, SGCE, SH2D3A, SH3BP2, SH3D19, SH3GL1, SH3GLB1, SH3YL1, SHC1, SHFL, SIPA1L1, SKAP1, SKIL, SLC10A7, SLC12A8, SLC20A1, SLC25A1, SLC25A23, SLC25A25, SLC2A4RG, SLC2A8, SLC35A3, SLC35B3, SLC35D4, SLC66A2, SLC6A8, SLC71A1, SLC7A6, SLC8B1, SLFN12, SLMAP, SLX4IP, SMARCA4, SMC1B, SMC4, SMC6, SMG7, SMIM7, SMPD1, SMPD4, SMUG1, SMURF2, SNF8, SNRPA1, SNRPB, SNX21, SNX5, SORBS3, SPACA6, SPATA6L, SPDL1, SPECC1L, SPEG, SPG7, SPNS1, SPOUT1, SPRY3, SPSB3, SPTAN1, SQLE, SRRM2, SSH2, ST3GAL4, ST7L, STAG1, STAG3, STAT6, STK17A, SUMF2, SUPT5H, SUPT7L, SYNE2, TASP1, TATDN1, TBC1D17, TBC1D23, TCF20, TCF3, TCF7L2, TEX10, TFDP1, TFIP11, TGFBR2, TGOLN2, TIA1, TIMP1, TINF2, TM7SF2, TM9SF4, TMEM120B, TMEM126B, TMEM138, TMEM150A, TMEM170B, TMEM175, TMEM80, TMEM8B, TNIP1, TNRC6A, TOM1L1, TOX2, TPCN2, TPD52L2, TPM1, TPM2, TPP2, TPRA1, TRAF4, TRDMT1, TRIM11, TRIM16, TRIM32, TRIO, TRMT6, TRRAP, TSLIG1, TSNAX, TSPAN14, TSPAN5, TTC31, TUBB6, TUBGCP2, TUSC3, TVP23C, TXLNA, UBE2D3, UBE2G1, UBE2J2, UBQLN1, UCHL1, UCHL5, UGGT2, ULK3, UMAD1, UNC45A, USP10, USP13, USP21, USP47, USP53, USP9X, UTP4, VAPA, VARS1, VCAN, VDR, VEZT, VIRMA, VPS13A, VPS13C, VPS18, VPS36, VPS37A, VTI1A, WASHC4, WDR1, WDR59, WDR90, WIPI2, WSB1, XPO1, XRRA1, YBX3, YPEL5, YTHDC1, YWHAE, YWHAZ, YY1AP1, ZBTB40, ZC3H18, ZC3H4, ZCCHC10, ZFAND5, ZFAND6, ZFYVE16, ZFYVE21, ZGRF1, ZMIZ2, ZMYM2, ZNF10, ZNF136, ZNF23, ZNF253, ZNF267, ZNF28, ZNF33B, ZNF346, ZNF480, ZNF541, ZNF611, ZNF800, ZNG1A, ZNG1E, ZNRD2, ZSCAN32, ZWINT, ZYX

Column: 13046_2022_2445_MOESM18_ESM.xlsx-AASE_Cal62_KD-geneSymbol
Caption: To examine the role of ADAR, we identified AASE in **11**  Additional file 18: Table S11. AASE analysis of ADAR knockdown/knockout/overexpression cancer cell lines
Genes (828): AAK1, AAMP, AAR2, ABCA7, ABCC4, ABCD4, ABI1, ACAD10, ACD, ACP1, ACSL4, ACTN1, ACTN4, ACYP1, ADD1, ADGRB1, ADRM1, AGAP3, AGBL5, AGK, AGPAT1, AKTIP, ALPK3, AMFR, ANAPC5, ANAPC7, ANKRD10, ANKRD11, ANKRD36, ANKRD36C, ANKRD50, ANXA11, ANXA2, ANXA3, AP1G1, AP1S2, AP2M1, AP3B1, APH1A, APLP2, ARF1, ARFGAP1, ARHGAP22, ARHGAP32, ARHGDIA, ARHGEF1, ARHGEF11, ARHGEF12, ARID1B, ARIH2, ARL13B, ASAP2, ASPH, ATF4, ATF7IP2, ATM, ATMIN, ATOX1, ATP11A, ATP13A3, ATP2C1, ATP7B, ATXN2L, AUP1, AURKB, AZIN1, B3GLCT, BANP, BAP1, BBX, BCAP31, BCAR1, BCAS3, BCL2L11, BDP1, BECN1, BIN1, BIRC6, BKGD, BLCAP, BMAL2, BMP2K, BORCS8-MEF2B, BRD1, BRF1, BZW1, C8orf88, CAAP1, CALM1, CALM3, CAMLG, CAPRIN2, CARD8, CCDC126, CCDC142, CCDC159, CCDC163, CCDC24, CCDC43, CCDC66, CCDC88A, CCP110, CCT2, CD320, CD46, CD59, CDC25B, CDC27, CDC37, CDK10, CDK2, CDPF1, CEBPZOS, CENATAC, CENPT, CEP112, CEP164, CEP170B, CEP290, CEP57L1, CERS5, CFAP20DC, CHD2, CHD3, CHD4, CHID1, CIB1, CIRBP, CKAP5, CLDND1, CLINT1, CLIP2, CLK4, CLN3, CLSTN1, CLTA, CMC2, CMC4, CMSS1, CMTM7, CNN2, CNOT3, COQ3, COX5A, COX7B, CPPED1, CPSF1, CREB3, CREBBP, CSAD, CSE1L, CSNK1A1, CSNK1D, CSNK1G3, CSNK2B, CTNNA1, CTNNAL1, CTNND1, CTSZ, CTTN, CUEDC1, CXorf38, CYB5R5, CYC1, CYP2R1, CYRIB, DAXX, DCAF15, DCAF17, DCAF5, DCLK2, DCP2, DCXR, DDAH2, DDX1, DDX27, DDX39A, DDX3X, DDX41, DDX55, DEK, DELE1, DENND1B, DENND3, DENND5A, DERL2, DERL3, DET1, DGKA, DGKH, DHCR7, DHPS, DHRSX, DMTF1, DNA2, DNHD1, DNM1, DNM1L, DNM2, DOCK3, DPCD, DPF1, DPH7, DPM1, DPY19L4, DPY30, DST, DTNB, DUS3L, DUSP12, DXO, DYNLRB1, DYSF, DZIP3, ECPAS, ECT2, EEF2, EGFL7, EHMT2, EI24, EIF3A, EIF3CL, EIF3G, EIF4A2, EIF4G3, ELF4, ELFN2, ELL2, ELOC, ELOVL6, EML2, EML4, EMSY, ENAH, ENO1, ENTPD6, ENTREP3, EPB41L1, EPB41L5, ERBIN, ERC1, ERGIC3, ERRFI1, ETV4, EWSR1, EXOG, FAHD2A, FAM219B, FAM3A, FANCG, FBF1, FBLIM1, FBRS, FBXL5, FCHSD2, FERMT1, FHIP1A, FHOD3, FKTN, FLNA, FLNB, FLOT1, FN1, FNBP1, FNBP1L, FNDC3B, FNIP2, FOXM1, FOXN2, FOXRED1, FRMD6, FSTL1, FUCA2, FUZ, FZD3, FZD6, G6PC3, GAK, GANAB, GAR1, GAS6, GBA2, GBF1, GCH1, GFM2, GFPT1, GGCX, GIPC1, GIT1, GKAP1, GLIS3, GNL1, GNL2, GOLGA3, GOLGA4, GOLIM4, GOLM2, GOPC, GPAA1, GPAT4, GPATCH4, GPHRB, GPS2, GRIPAP1, GSS, GTF2H2C, GTF2I, GTF3A, GTF3C1, GUCD1, HARS2, HECTD4, HES4, HIPK3, HMGA1, HMGN3, HNRNPA2B1, HNRNPA3, HNRNPC, HNRNPDL, HNRNPH1, HNRNPH3, HNRNPM, HNRNPU, HP1BP3, HPS4, HSD3B7, HSP90AB1, HSPA4, HSPA8, HSPD1, HTD2, HUWE1, HYKK, IFI27L1, IFT54, IKBKE, IL11RA, IL17RC, IMP4, INO80, INPP5K, INTS4, IQGAP3, IRAK1, ISOC2, ISYNA1, ITCH, ITGA3, ITGAE, ITGB1, IVNS1ABP, JOSD2, KANK1, KCNAB3, KCTD20, KIF18B, KIF9, KITLG, KLC1, KLHL12, KMT5C, KRAS, KRT8, L3MBTL1, LAMB1, LBR, LCLAT1, LEF1, LPIN3, LPP, LRCH3, LRRK1, LSM14B, LSM8, LTBR, LUC7L2, LYRM7, MACROH2A1, MAD1L1, MAGI1, MAIP1, MAP4K4, MAPK3, MARK3, MAST2, MASTL, MAT1A, MBD1, MBOAT7, MCM7, MEAK7, MEIOC, MELK, MEN1, MET, MFF, MGME1, MICAL2, MICAL3, MIS18BP1, MKRN1, MLLT10, MOCOS, MOCS1, MOSMO, MPDU1, MPDZ, MPHOSPH9, MPPE1, MPRIP, MPZL1, MRPL22, MRPL23, MRPL33, MRPL43, MRPL55, MRPS18C, MSRB3, MTA1, MTERF4, MTG2, MTHFD2, MTHFSD, MTMR1, MTPN, MTRF1, MXRA7, MYADM, MYCBP2, MYL9, MYO18A, MYO5A, MZT2A, NAA40, NAB1, NARF, NAT10, NCAPD3, NCAPG2, NCOA6, NCOR2, NDST1, NDUFA13, NDUFB10, NDUFB3, NDUFS1, NDUFS6, NEK3, NEMF, NFIA, NFIB, NFIC, NFYB, NINL, NIPA2, NISCH, NIT1, NME4, NME6, NOL8, NOP16, NOP56, NPDC1, NPEPPS, NPL, NPLOC4, NSD1, NSFL1C, NSMCE2, NSMF, NUDT22, NUMA1, NUP205, NUP58, NUP85, OAZ1, OCRL, OGDH, OGT, OPA1, OSBPL8, OSER1, PABIR2, PAM, PAN2, PAQR3, PARP14, PARP6, PARP8, PASK, PCBP2, PCID2, PCNP, PCNX4, PDCD5, PDLIM7, PDP2, PDXK, PEA15, PER3, PHACTR4, PHF1, PHF14, PHF2, PHF21A, PHKG2, PI4KB, PICALM, PIEZO1, PIGF, PITPNM2, PITRM1, PLAG1, PLD1, PLEC, PLEK2, PLEKHA1, PLEKHA4, PLEKHG3, PLOD3, PMPCB, PMS2, PNPLA2, PNPO, POLD3, POLG, POLL, POLM, POLR2A, POLR2J3, POLR3G, PPA2, PPCDC, PPFIA1, PPHLN1, PPP1R12A, PPP1R7, PPP6R2, PPRC1, PRC1, PRDM11, PRDM2, PRDX1, PRELID2, PRKCSH, PRKD3, PRKDC, PROSER2, PRPF38B, PSIP1, PSMB7, PSMC3, PSMC6, PSMD11, PTBP2, PTGES3L-AARSD1, PTPN9, PTPRA, PUF60, PXDN, PXN, PYCR2, RAB27A, RABAC1, RACK1, RAD17, RAD54L2, RAD9A, RAI14, RALY, RANBP1, RANBP3, RAP1B, RAPGEF2, RAPGEF6, RASA2, RBFOX2, RBIS, RBM48, RBMS2, RDM1, RER1, REXO5, RGL1, RGL2, RHPN1, RILPL1, RIPOR1, RNF138, RNF185, RNF212, RNH1, RO60, RPL13, RPL23, RPL26L1, RPL30, RPL35A, RPL7A, RPP14, RPP21, RPS15, RPS24, RPS6KA4, RPS6KB1, RPUSD1, RREB1, RSPRY1, RSRC2, RSRP1, RTEL1, RTF2, RUSC1, RUSF1, RWDD1, SAE1, SAMD4A, SAR1A, SAT1, SBNO1, SCAP, SCHIP1, SCRIB, SEC22C, SEC31A, SEC62, SELENOF, SENP3, SERPINB1, SETD9, SFI1, SGCE, SH2D3A, SH3BP2, SH3D19, SH3GL1, SH3GLB1, SH3YL1, SHC1, SHFL, SIPA1L1, SKAP1, SKIL, SLC10A7, SLC12A8, SLC20A1, SLC25A1, SLC25A23, SLC25A25, SLC2A4RG, SLC2A8, SLC35A3, SLC35B3, SLC35D4, SLC66A2, SLC6A8, SLC71A1, SLC7A6, SLC8B1, SLFN12, SLMAP, SLX4IP, SMARCA4, SMC1B, SMC4, SMC6, SMG7, SMIM7, SMPD1, SMPD4, SMUG1, SMURF2, SNF8, SNRPA1, SNRPB, SNX21, SNX5, SORBS3, SPACA6, SPATA6L, SPDL1, SPECC1L, SPEG, SPG7, SPNS1, SPOUT1, SPRY3, SPSB3, SPTAN1, SQLE, SRRM2, SSH2, ST3GAL4, ST7L, STAG1, STAG3, STAT6, STK17A, SUMF2, SUPT5H, SUPT7L, SYNE2, TASP1, TATDN1, TBC1D17, TBC1D23, TCF20, TCF3, TCF7L2, TEX10, TFDP1, TFIP11, TGFBR2, TGOLN2, TIA1, TIMP1, TINF2, TM7SF2, TM9SF4, TMEM120B, TMEM126B, TMEM138, TMEM150A, TMEM170B, TMEM175, TMEM80, TMEM8B, TNIP1, TNRC6A, TOM1L1, TOX2, TPCN2, TPD52L2, TPM1, TPM2, TPP2, TPRA1, TRAF4, TRDMT1, TRIM11, TRIM16, TRIM32, TRIO, TRMT6, TRRAP, TSLIG1, TSNAX, TSPAN14, TSPAN5, TTC31, TUBB6, TUBGCP2, TUSC3, TVP23C, TXLNA, UBE2D3, UBE2G1, UBE2J2, UBQLN1, UCHL1, UCHL5, UGGT2, ULK3, UMAD1, UNC45A, USP10, USP13, USP21, USP47, USP53, USP9X, UTP4, VAPA, VARS1, VCAN, VDR, VEZT, VIRMA, VPS13A, VPS13C, VPS18, VPS36, VPS37A, VTI1A, WASHC4, WDR1, WDR59, WDR90, WIPI2, WSB1, XPO1, XRRA1, YBX3, YPEL5, YTHDC1, YWHAE, YWHAZ, YY1AP1, ZBTB40, ZC3H18, ZC3H4, ZCCHC10, ZFAND5, ZFAND6, ZFYVE16, ZFYVE21, ZGRF1, ZMIZ2, ZMYM2, ZNF10, ZNF136, ZNF23, ZNF253, ZNF267, ZNF28, ZNF33B, ZNF346, ZNF480, ZNF541, ZNF611, ZNF800, ZNG1A, ZNG1E, ZNRD2, ZSCAN32, ZWINT, ZYX
